Paper: PMC9307320 (part 9 of 25)
Source: Rummagene, which extracts columns of genes from supplementary tables. Genes are given as human symbols even where the study used another organism, and not in the table's order.

Column: si_table_6_ddac043.xlsx-pericyte-ensembl_id
Caption: (n = 10) and neovascular AMD (n = 2) donors across all cell populations (**Supplementary Material, Table S6**)  Click here for additional data file
Genes (1573): A2M, ABCA8, ABCC9, ABCF1, ABHD5, ABI2, ACADVL, ACSL3, ACTA2, ACTB, ACTG1, ACTN1, ACTN4, ACTR2, ACTR3, ADAMTS1, ADAMTS4, ADCY3, ADD1, ADGRA2, ADH5, ADI1, ADIRF, AEBP1, AFF4, AGT, AHCYL1, AHI1, AHNAK, AHSA1, AK3, AKAP12, AKAP13, AKAP9, AKIRIN1, ALDH1A1, ALDH2, ALKAL2, AMD1, ANAPC11, ANAPC16, ANGPT1, ANGPTL4, ANKRD11, ANKRD12, ANP32B, ANP32E, ANTXR1, ANXA1, ANXA2, ANXA5, ANXA6, ANXA7, AP2M1, AP2S1, APLP2, APOD, APOE, APOL6, APP, ARF1, ARF4, ARFGAP3, ARGLU1, ARHGAP10, ARHGAP42, ARHGAP5, ARHGAP6, ARHGDIA, ARHGDIB, ARHGEF12, ARHGEF17, ARID1A, ARID4B, ARID5A, ARID5B, ARIH1, ARL2, ARL3, ARL5B, ARL6IP1, ARL6IP4, ARL6IP5, ARLN, ARMCX3, ARPC2, ARPC3, ARPC5, ARPP19, ARRDC3, ASAH1, ASAP1, ASH1L, ASPH, ASXL1, ATF3, ATF4, ATN1, ATOX1, ATP1A1, ATP1B2, ATP1B3, ATP2A2, ATP5F1A, ATP5F1B, ATP5F1C, ATP5F1D, ATP5F1E, ATP5IF1, ATP5MC2, ATP5MC3, ATP5ME, ATP5MF, ATP5MG, ATP5MJ, ATP5MK, ATP5PB, ATP5PD, ATP5PF, ATP5PO, ATP6AP2, ATP6V0E1, ATP6V1E1, ATP6V1G1, ATRAID, ATRX, AURKAIP1, AXL, B2M, B4GALT1, BAG1, BAG3, BAMBI, BAZ1A, BAZ1B, BBX, BCAM, BCL3, BCL6, BCLAF1, BDP1, BEX3, BEX4, BGN, BHLHE40, BLOC1S1, BMP4, BMP5, BNIP3L, BOD1L1, BPTF, BRD2, BRD4, BRI3, BRK1, BSG, BST2, BTBD7, BTF3, BTG1, BTG2, BTG3, BUD31, BZW1, C11orf58, C11orf96, C12orf57, C19orf53, C1QTNF1, C1R, C1S, C2CD2, C5orf24, C6orf62, CALCOCO2, CALD1, CALM1, CALM2, CALM3, CALR, CALU, CAMK2N1, CAMLG, CAMTA1, CANX, CAP1, CAPN2, CAPNS1, CAPZA2, CAPZB, CAST, CAV1, CAV2, CAVIN1, CAVIN3, CBX3, CBX5, CBX6, CCDC102B, CCDC47, CCDC68, CCDC71L, CCDC80, CCDC85B, CCL19, CCL2, CCL21, CCL26, CCN1, CCN2, CCND1, CCND2, CCNI, CCNL1, CCT3, CCT5, CCT7, CCT8, CD151, CD164, CD302, CD44, CD59, CD63, CD81, CD9, CD99, CDC37, CDC42, CDC42BPA, CDC42EP4, CDC50A, CDH11, CDH6, CDKN1A, CDKN1B, CDKN1C, CDV3, CEBPB, CEBPD, CEBPZ, CFAP97, CFDP1, CFH, CFL1, CFLAR, CGGBP1, CH25H, CHCHD10, CHCHD2, CHD1, CHD4, CHD9, CHMP2A, CHMP2B, CHMP3, CHMP5, CHORDC1, CHSY1, CHURC1, CIAO2B, CIRBP, CITED2, CKB, CLDND1, CLIC1, CLIC4, CLK1, CLSTN2, CLTA, CLTB, CLU, CMPK1, CNBP, CNN1, CNN3, COBLL1, COL14A1, COL18A1, COL1A1, COL1A2, COL4A1, COL4A2, COL6A1, COL6A2, COMMD6, COMT, COPE, COPS9, COQ10B, COTL1, COX14, COX17, COX20, COX4I1, COX4I2, COX5B, COX6A1, COX6B1, COX6C, COX7A1, COX7A2, COX7A2L, COX7B, COX7C, COX8A, COXFA4, COXFA4L2, CP, CPE, CPEB4, CPNE3, CPQ, CREBRF, CREM, CRIM1, CRIP1, CRIP2, CRISPLD2, CRTAP, CRYAB, CSDE1, CSF1, CSNK1A1, CSRNP1, CSRP1, CSRP2, CST3, CSTB, CTBP2, CTNNA1, CTNNB1, CTSB, CTSC, CTSD, CTSL, CTSZ, CUX1, CXCL12, CXCL2, CXCL9, CYB5A, CYB5R3, CYBRD1, CYCS, CYP1B1, CYSTM1, DACH1, DAD1, DAZAP2, DBI, DCN, DCTN3, DDAH2, DDIT3, DDIT4, DDR2, DDT, DDX17, DDX18, DDX21, DDX24, DDX3X, DDX5, DDX6, DEGS1, DEK, DEPP1, DHX36, DIO2, DKK3, DLC1, DMD, DNAJA1, DNAJA2, DNAJA4, DNAJB1, DNAJB14, DNAJB4, DNAJB6, DNAJB9, DNAJC15, DNAJC3, DNAJC8, DPYSL2, DRAP1, DSE, DST, DSTN, DUSP1, DUT, DYNC1H1, DYNC1I2, DYNC1LI2, DYNLL1, DYNLRB1, DYNLT3, EBF1, ECH1, ECRG4, EDF1, EDNRA, EDNRB, EEA1, EEF1A1, EEF1B2, EEF1D, EEF2, EFEMP1, EFHD1, EFNA1, EGR1, EHD2, EID1, EIF1, EIF1AX, EIF1B, EIF2AK2, EIF2S2, EIF3A, EIF3E, EIF3F, EIF3G, EIF3H, EIF3I, EIF3J, EIF3K, EIF4A2, EIF4A3, EIF4B, EIF4G2, EIF4H, EIF5, EIF5A, EIF5B, ELF2, ELL2, ELOB, ELOC, EMC2, EMP1, EMP2, ENO1, ENSA, ENY2, EPAS1, EPB41L2, EPC1, EPHX1, EPS8, ERBIN, ERH, ERLEC1, ERO1B, ERRFI1, ESAM, ESD, ETF1, ETS1, ETS2, EWSR1, F3, FADS3, FAM107A, FAM133B, FAM13C, FAM162B, FAM177A1, FAM204A, FAM89A, FAU, FBLIM1, FBLN1, FBXO32, FCGRT, FERMT2, FGF7, FHL1, FHL2, FILIP1, FILIP1L, FIS1, FKBP2, FKBP5, FKBP8, FLNA, FLOT1, FN1, FNBP4, FNDC3A, FOS, FOSB, FOSL2, FOXC1, FOXF2, FOXO3, FOXP1, FRMD3, FRMD6, FRZB, FSTL1, FTH1, FTL, FUNDC2, FUS, FXR1, G3BP2, GABARAPL1, GABARAPL2, GADD45A, GADD45B, GADD45G, GADD45GIP1, GAPDH, GAS1, GBP2, GCC2, GEM, GGNBP2, GGT5, GHITM, GINM1, GJA4, GLO1, GLRX5, GLS, GLUL, GMDS, GNAI2, GNAS, GNB1, GNB2, GNG11, GNG5, GOLGA4, GOLGB1, GOLIM4, GPBP1, GPM6B, GPX3, GPX4, GRK5, GSN, GSTM3, GSTO1, GSTP1, GTF2A2, GTF2B, GTF2I, GUCY1A1, GUCY1A2, GUCY1B1, GUK1, GYPC, H1-10, H2AJ, H2AX, H2AZ1, H2AZ2, H3-3A, H3-3B, H4C3, HADHA, HAPSTR1, HBP1, HCFC1R1, HDDC2, HDLBP, HERPUD1, HES1, HES4, HEXIM1, HEY2, HHIP, HIF1A, HIGD1A, HINT1, HIP1, HIPK2, HIPK3, HLA-A, HLA-B, HLA-C, HLA-E, HMGB1, HMGB2, HMGN1, HMGN2, HMGN3, HNRNPA0, HNRNPA1, HNRNPA2B1, HNRNPA3, HNRNPAB, HNRNPC, HNRNPD, HNRNPDL, HNRNPF, HNRNPH1, HNRNPH3, HNRNPK, HNRNPM, HNRNPR, HNRNPU, HOOK3, HP1BP3, HSBP1, HSP90AA1, HSP90AB1, HSP90B1, HSPA1A, HSPA1B, HSPA5, HSPA8, HSPA9, HSPB1, HSPB6, HSPD1, HSPE1, HSPH1, ICAM1, ID1, ID2, ID3, ID4, IDS, IER2, IER3, IER5, IER5L, IFI16, IFI6, IFITM1, IFITM2, IFITM3, IFRD1, IGFBP2, IGFBP4, IGFBP5, IGFBP6, IGFBP7, IK, IL1R1, IL33R, IL34, IL6, IL6ST, ILF3, ILK, INMT, INTS6, IPO7, IQGAP1, IRAG1, IRF1, IRF2BP2, IRX2, ISCU, ISG15, ISYNA1, ITGA1, ITGA7, ITGB1, ITGB5, ITM2B, ITM2C, JADE1, JAG1, JAK1, JMJD1C, JMJD6, JTB, JUN, JUNB, JUND, KANK2, KAZN, KCNE4, KCNJ8, KCNMB1, KCTD12, KDELR2, KDM6B, KDSR, KHDRBS1, KIAA0040, KIF5B, KLF10, KLF2, KLF4, KLF6, KLF9, KMT2A, KMT2E, KPNA4, KPNB1, KRT10, KRT18, KRTCAP2, KTN1, LAMP1, LAMTOR1, LAMTOR4, LAMTOR5, LAPTM4A, LARP7, LARS1, LDHA, LDHB, LEPROT, LGALS1, LGALS3, LIFR, LIMA1, LIMS1, LITAF, LMAN1, LMCD1, LMNA, LMO4, LMOD1, LPL, LPP, LRP10, LRPAP1, LRRC32, LRRFIP1, LTAP1, LUC7L3, LY6E, MACF1, MAFB, MAFF, MAGED2, MAML2, MAP1B, MAP1LC3A, MAP1LC3B, MAP3K20, MAP4, MAP9, MAPRE2, MARCHF6, MARCKS, MAT2A, MBNL1, MBNL2, MCAM, MCFD2, MCL1, MDH1, MDH2, MECP2, MED13, MED13L, METAP2, MFAP4, MFGE8, MGP, MGST3, MICOS10, MIDN, MIER1, MIF, MINDY2, MKNK2, MLF2, MLLT6, MORF4L1, MORF4L2, MPHOSPH8, MPRIP, MRFAP1, MRPL20, MRPL32, MRPL33, MRPL51, MRPS21, MRPS6, MRTFB, MSN, MSRB3, MT1A, MT1E, MT1M, MT1X, MT2A, MTCH1, MTDH, MTHFD2, MTPN, MXI1, MXRA7, MXRA8, MYADM, MYC, MYCBP2, MYH11, MYH9, MYL12A, MYL12B, MYL6, MYL9, MYLIP, MYLK, MYO1B, MZT2B, N4BP2L2, NAA38, NABP1, NACA, NAMPT, NAP1L1, NASP, NCK2, NCKAP1, NCOA7, NCOR1, NDFIP1, NDN, NDRG2, NDUFA1, NDUFA11, NDUFA12, NDUFA13, NDUFA2, NDUFA3, NDUFA5, NDUFA6, NDUFAB1, NDUFAF3, NDUFB1, NDUFB10, NDUFB11, NDUFB2, NDUFB4, NDUFB7, NDUFB8, NDUFB9, NDUFC1, NDUFC2, NDUFS5, NDUFS6, NEDD8, NEURL1B, NEXN, NFASC, NFAT5, NFE2L1, NFE2L2, NFIA, NFIC, NFIL3, NFKBIA, NFKBIZ, NHERF2, NIBAN1, NID1, NIPBL, NME3, NME4, NOL7, NOLC1, NOP53, NOP56, NOTCH3, NPM1, NPTN, NR1D2, NR2F1, NR2F2, NR3C1, NR4A1, NR4A2, NR4A3, NRP1, NRP2, NSA2, NSD3, NSRP1, NUCB1, NUCKS1, NUCLEOLIN, NUDC, NUDT4, NUFIP2, NUPR1, OAT, OAZ1, OAZ2, OCIAD1, ODC1, OSBPL8, OSMR, OST4, P2RY14, P4HB, PA2G4, PABPC1, PACSIN2, PAFAH1B1, PAIP2, PAK2, PALLD, PAPOLA, PARK7, PARM1, PAWR, PBRM1, PBX1, PCBP1, PCBP2, PCF11, PCM1, PCMTD1, PCNP, PCOLCE, PCP4, PCSK7, PDAP1, PDCD5, PDE5A, PDGFA, PDGFRB, PDIA3, PDIA6, PDK4, PDLIM1, PDLIM3, PDLIM5, PDLIM7, PEA15, PEAK1, PEBP1, PEG10, PFDN2, PFDN5, PFN1, PFN2, PGAM1, PGF, PGK1, PGRMC1, PHACTR2, PHC2, PHF3, PHIP, PHLDA1, PHPT1, PIK3R1, PIM1, PITHD1, PITX1, PITX2, PJA2, PKIG, PKM, PLAC9, PLCB4, PLCE1, PLCG2, PLEKHA3, PLEKHA4, PLEKHG2, PLIN2, PLK2, PLPP1, PLS3, PLSCR1, PMEPA1, PMP22, PNISR, PNN, PNRC1, PNRC2, POLG2, POLR2A, POLR2F, POLR2K, POLR2L, POMP, PPA1, PPDPF, PPIA, PPIB, PPIG, PPIL4, PPP1CB, PPP1R10, PPP1R12A, PPP1R12B, PPP1R14A, PPP1R15A, PPP1R15B, PPP1R2, PPP2CB, PRDX1, PRDX2, PRDX5, PRDX6, PRELP, PRKAR1A, PRKG1, PRMT1, PRMT2, PRNP, PRP4K, PRPF38B, PRPF40A, PRRC2C, PRRX1, PRSS23, PRXL2A, PSAP, PSIP1, PSMA1, PSMA3, PSMA4, PSMA7, PSMB1, PSMB3, PSMB4, PSMB5, PSMB6, PSMC1, PSMC3, PSMC5, PSMC6, PSMD4, PSMD8, PSME1, PTBP1, PTEN, PTGDS, PTGES3, PTGS2, PTH1R, PTK2, PTMA, PTMS, PTN, PTP4A2, PTP4A3, PTPN1, PURA, PYURF, QKI, R3HDM2, RAB11B, RAB13, RAB14, RAB1A, RAB21, RAB2A, RAB34, RAB5C, RAB7A, RABAC1, RAC1, RACK1, RAD21, RAD23A, RAMP2, RAN, RAP1A, RAP1B, RARRES2, RASD1, RB1CC1, RBBP6, RBBP7, RBIS, RBM25, RBM3, RBM39, RBM8A, RBMS1, RBMS3, RBMX, RBP1, RBPJ, RBPMS, RBX1, RCAN2, RCN1, RCN2, RDX, REEP5, REL, REV3L, RFTN1, RGCC, RGS16, RGS5, RHEB, RHOA, RHOB, RHOBTB3, RHOC, RHOQ, RNASEH2C, RND3, RNF152, RNF7, RNH1, RO60, ROCK1, ROCK2, ROMO1, RORB, RPL10, RPL10A, RPL11, RPL12, RPL13, RPL13A, RPL14, RPL15, RPL17, RPL18, RPL18A, RPL19, RPL21, RPL22, RPL22L1, RPL23, RPL23A, RPL24, RPL26, RPL27, RPL27A, RPL28, RPL29, RPL3, RPL30, RPL31, RPL32, RPL34, RPL35, RPL35A, RPL36, RPL36A, RPL36AL, RPL37, RPL37A, RPL38, RPL39, RPL4, RPL41, RPL5, RPL6, RPL7, RPL7A, RPL8, RPL9, RPLP0, RPLP1, RPLP2, RPN2, RPS10, RPS11, RPS12, RPS13, RPS14, RPS15, RPS15A, RPS16, RPS17, RPS18, RPS19, RPS19BP1, RPS2, RPS20, RPS21, RPS23, RPS24, RPS25, RPS26, RPS27, RPS27A, RPS27L, RPS28, RPS29, RPS3, RPS3A, RPS4X, RPS4Y1, RPS5, RPS6, RPS7, RPS8, RPS9, RPSA, RRAD, RRAS, RRBP1, RSF1, RSL1D1, RSL24D1, RSRC2, RSRP1, RTF1, RTL8C, RTN4, RTRAF, RWDD1, S100A11, S100A4, S100A6, S1PR3, SAA1, SAFB, SAFB2, SAMHD1, SAP18, SARAF, SARS1, SASH1, SAT1, SAT2, SAV1, SBDS, SCAF11, SCARA5, SCP2, SDC4, SDCBP, SDHD, SEC11A, SEC31A, SEC61B, SEC61G, SEC62, SEC63, SELENBP1, SELENOF, SELENOH, SELENOK, SELENOM, SELENOP, SELENOS, SELENOT, SELENOW, SEM1, SEMA4A, SEMA5A, SEMA6D, SENP6, SEPHS2, SEPTIN11, SEPTIN2, SEPTIN4, SEPTIN7, SERBP1, SERF2, SERINC1, SERINC3, SERP1, SERPINB6, SERPING1, SERPINH1, SERTAD1, SERTAD3, SET, SETBP1, SF1, SF3B1, SF3B2, SF3B6, SFPQ, SGCE, SGIP1, SH3BGRL, SH3BGRL3, SH3BP5, SH3D19, SH3GLB1, SH3KBP1, SH3RF1, SIVA1, SKIL, SKP1, SLC1A5, SLC25A25, SLC25A3, SLC25A4, SLC25A5, SLC25A6, SLC2A3, SLC38A2, SLC3A2, SLC5A3, SLIRP, SLIT3, SLK, SLTM, SMARCA5, SMDT1, SMG1, SMIM10, SMIM14, SMIM26, SNCG, SNRNP70, SNRPB, SNRPB2, SNRPD2, SNRPD3, SNRPF, SNRPG, SNRPN, SNU13, SNX3, SNX6, SNX9, SOCS3, SOD1, SOD3, SON, SORBS2, SORBS3, SOX4, SP100, SPAG9, SPARC, SPARCL1, SPART, SPATS2L, SPCS1, SPCS2, SPRY1, SPTAN1, SPTBN1, SQSTM1, SRGN, SRI, SRP14, SRP9, SRRM1, SRRM2, SRSF10, SRSF11, SRSF2, SRSF3, SRSF4, SRSF5, SRSF6, SRSF7, SRSF9, SSB, SSBP1, SSBP3, SSR2, SSR3, SSR4, SSTR2, ST13, STAG2, STAT3, STAU1, STEAP4, STING1, STOM, STRAP, SUB1, SUGT1, SUMO1, SUMO2, SUPT5H, SVIP, SYF2, SYNCRIP, SYNE2, SYNM, SYNPO2, SYTL2, TACC1, TAF1D, TAF7, TAGLN, TAGLN2, TALDO1, TAX1BP1, TBC1D15, TBCA, TBX2, TCEA1, TCEAL1, TCEAL3, TCEAL4, TCEAL7, TCEAL9, TCF25, TCF4, TCIM, TCP1, TERF2IP, TFPI, TGFB1I1, TGFBI, TGFBR2, TGM2, TGOLN2, THBS1, THRAP3, THY1, TIMP1, TIMP2, TIMP3, TINAGL1, TIPARP, TJP1, TLE4, TLE5, TLN1, TM4SF1, TM9SF3, TMA7, TMBIM4, TMBIM6, TMCO1, TMED10, TMED2, TMEM14C, TMEM165, TMEM176A, TMEM176B, TMEM230, TMEM258, TMEM47, TMEM50A, TMEM59, TMF1, TMOD3, TMSB10, TMSB4X, TMTC1, TNFAIP2, TNFAIP3, TNFRSF1A, TNFSF12, TNIP2, TNRC6B, TNS1, TNS2, TNS3, TOB1, TOB2, TOMM20, TOMM7, TOP1, TOPORS, TPI1, TPM1, TPM2, TPM4, TPR, TPT1, TRA2A, TRA2B, TRIM28, TRIM8, TRIP10, TRIR, TRMT112, TSC22D1, TSC22D2, TSC22D3, TSPAN3, TSPAN8, TSPO, TSPYL1, TSPYL2, TTC3, TUBA1A, TUBA1B, TUBB, TUBB4B, TXN, TXNIP, UACA, UBA2, UBA52, UBB, UBC, UBE2B, UBE2D2, UBE2D3, UBE2H, UBE2I, UBE2K, UBE2L3, UBE2M, UBE2S, UBL5, UBXN1, UBXN4, UFC1, UGCG, UGP2, UQCR10, UQCR11, UQCRB, UQCRC2, UQCRH, UQCRQ, USP15, USP16, USP53, UTRN, VAMP2, VAMP3, VAPA, VASN, VASP, VCL, VCP, VDAC1, VDAC2, VEGFB, VGLL3, VIM, VMP1, VPS28, VPS29, VSTM4, WAC, WASF2, WASL, WDR1, WDR83OS, WNK1, WNT6, WSB1, WTAP, WTIP, WWTR1, XBP1, XRCC5, XRCC6, YBX1, YBX3, YME1L1, YPEL5, YTHDC1, YWHAB, YWHAE, YWHAG, YWHAH, YWHAQ, YWHAZ, YY1, ZBTB16, ZBTB20, ZBTB38, ZBTB4, ZBTB7A, ZC3H13, ZC3H15, ZC3HAV1, ZCCHC24, ZEB2, ZFAND5, ZFHX3, ZFP36, ZFP36L1, ZFP36L2, ZHX1, ZMIZ1, ZNF207, ZNF331, ZNF706, ZRANB2

Column: si_table_6_ddac043.xlsx-Schwann-gene
Caption: (n = 10) and neovascular AMD (n = 2) donors across all cell populations (**Supplementary Material, Table S6**)  Click here for additional data file
Genes (2134): A2M, AAMDC, AASS, ABCA1, ABCA6, ABCA8, ABCA9, ABCD3, ABCE1, ABHD14A, ABHD5, ABL2, ABLIM1, ACAT1, ACKR3, ACSL3, ACTB, ACTG1, ACTN4, ACTR3, ACVR2B, ACYP1, ADAM10, ADARB2, ADD1, ADD3, ADGRB3, ADGRG6, ADH5, ADI1, ADIPOR2, ADIRF, ADK, ADSS2, AEBP1, AFAP1L2, AFF4, AHCTF1, AHCYL1, AHNAK, AHR, AIG1, AIMP1, AIP, AK3, AKAP12, AKAP13, AKAP19, AKAP9, AKT3, ALCAM, ALDH1A1, ALDH1A3, ALDH2, ALDH6A1, ALS2, AMD1, ANAPC11, ANAPC16, ANGPTL4, ANK3, ANKRD10, ANKRD11, ANKRD12, ANTXR1, ANTXR2, ANXA1, ANXA11, ANXA2, ANXA5, ANXA6, ANXA7, AP1S2, AP2M1, APC, APCDD1, APEX1, APLP2, APOC1, APOD, APOE, APOL6, APP, APPL1, AQP7, ARF1, ARF4, ARGLU1, ARHGAP15, ARHGAP24, ARHGAP29, ARHGAP42, ARHGAP5, ARHGDIA, ARHGEF12, ARHGEF26, ARID1A, ARID1B, ARID4B, ARID5A, ARID5B, ARIH1, ARL13B, ARL2, ARL6IP1, ARL6IP4, ARL6IP5, ARLN, ARMC1, ARMCX1, ARMCX3, ARPC1A, ARPC1B, ARPC2, ARPC3, ARPC5, ARPP19, ARRDC3, ART3, ASAH1, ASAP2, ASH1L, ASPA, ASPH, ASTN2, ASXL1, ATF3, ATF4, ATF6, ATF7IP, ATL3, ATOH8, ATOX1, ATP13A3, ATP1A1, ATP1A2, ATP1B1, ATP2B1, ATP2B4, ATP5F1A, ATP5F1B, ATP5F1C, ATP5F1D, ATP5F1E, ATP5IF1, ATP5MC2, ATP5MC3, ATP5ME, ATP5MF, ATP5MG, ATP5MJ, ATP5MK, ATP5PD, ATP5PF, ATP5PO, ATP6AP2, ATP6V0B, ATP6V0E1, ATP6V1E1, ATP6V1G1, ATRX, ATXN2, ATXN2L, ATXN7L1, ATXN7L3B, AZGP1, AZIN1, B2M, B4GALT6, BACH1, BAG1, BAG3, BAG4, BBX, BCL2, BCL3, BCL6, BCL9L, BCLAF1, BDP1, BEX3, BEX4, BHLHE40, BIRC3, BLOC1S1, BLOC1S5, BLTP1, BLVRB, BMPR2, BNIP2, BNIP3, BNIP3L, BOD1L1, BPNT2, BPTF, BRAF, BRD10, BRD2, BRD4, BRD8, BRI3, BRK1, BSG, BTF3, BTG1, BTG2, BTG3, BTN2A1, BZW1, C11orf58, C11orf96, C12orf57, C19orf25, C19orf53, C1GALT1, C1QL1, C1R, C1S, C1orf198, C1orf21, C1orf35, C5orf24, C6orf62, C9orf78, CAB39, CAB39L, CACYBP, CADM1, CADM2, CADM3, CADM4, CALCOCO2, CALD1, CALM1, CALM2, CALM3, CALR, CALU, CAMK2D, CAMLG, CAMSAP2, CAMTA1, CANX, CAP1, CAPN1, CAPN2, CAPNS1, CAPS, CAPZA2, CAPZB, CASP8AP2, CAST, CAT, CAVIN1, CAVIN2, CAVIN3, CBR1, CBR3, CBX1, CBX3, CBX5, CCAR1, CCDC186, CCDC32, CCDC47, CCDC80, CCDC82, CCL2, CCN1, CCN2, CCN5, CCND2, CCNDBP1, CCNI, CCNL1, CD14, CD151, CD164, CD44, CD46, CD47, CD55, CD58, CD59, CD63, CD74, CD81, CD9, CD99, CDC37, CDC42, CDC42EP4, CDC42SE1, CDC50A, CDH19, CDH2, CDK2AP2, CDK4, CDK9, CDKN1A, CDKN1B, CDKN1C, CDKN2AIP, CDV3, CEBPB, CEBPD, CEBPZ, CELF2, CENPC, CEP152, CEP350, CEP44, CEP85L, CEP95, CERS2, CERT1, CFAP36, CFAP97, CFL1, CFL2, CFLAR, CGGBP1, CHCHD10, CHCHD2, CHD1, CHD4, CHD7, CHD9, CHL1, CHMP2A, CHMP3, CHMP5, CHORDC1, CHPT1, CHST9, CHURC1, CIAO2B, CIAPIN1, CIB1, CIRBP, CIRSR, CITED2, CKB, CLCN3, CLDND1, CLIC1, CLIC4, CLIP1, CLK1, CLK4, CLNS1A, CLOCK, CLSTN1, CLTA, CLTB, CLU, CNBP, CNN3, CNOT11, CNOT2, CNOT4, CNP, CNPY2, CNST, CNTFR, COBL, COL16A1, COL18A1, COL1A1, COL1A2, COL21A1, COL28A1, COL3A1, COL4A1, COL4A2, COL5A2, COL6A1, COL7A1, COL9A2, COL9A3, COMMD1, COMMD6, COMT, COPB1, COPE, COPS2, COPS5, COPS8, COPS9, COTL1, COX17, COX4I1, COX5B, COX6A1, COX6B1, COX6C, COX7A1, COX7A2, COX7B, COX7C, COX8A, COXFA4, CPEB4, CPNE3, CPQ, CREBRF, CRYAB, CSDE1, CSGALNACT1, CSNK1A1, CSNK1E, CSNK2B, CSRNP1, CSRP1, CST3, CSTB, CTBS, CTCF, CTDSP1, CTDSPL, CTDSPL2, CTNNA1, CTNNAL1, CTNNB1, CTNND1, CTSD, CTSF, CTSL, CTSZ, CUL5, CUTA, CUX1, CWF19L2, CXXC5, CYB5A, CYB5D2, CYBA, CYBRD1, CYCS, CYP27A1, CYP27C1, CYSTM1, DAD1, DAG1, DAZAP2, DBI, DCP2, DCTN2, DCUN1D1, DDAH2, DDIT3, DDIT4, DDR2, DDT, DDX17, DDX18, DDX21, DDX24, DDX3X, DDX46, DDX5, DDX6, DEGS1, DEK, DEPDC7, DEPP1, DHRS7, DHX36, DHX38, DICER1, DIS3, DIXDC1, DKK3, DLC1, DLG1, DMAC2L, DMD, DMXL1, DNAJA1, DNAJA4, DNAJB1, DNAJB14, DNAJB4, DNAJB6, DNAJC10, DNAJC19, DNAJC21, DNAJC8, DNMT1, DOCK5, DOCK7, DPP7, DPYSL2, DRAP1, DST, DSTN, DUSP1, DUSP6, DUT, DYNC1H1, DYNC1I2, DYNC1LI2, DYNC2I1, DYNLL1, DYNLL2, DYNLRB1, DYNLT3, ECE1, ECH1, EDF1, EDNRB, EEA1, EEF1A1, EEF1B2, EEF1D, EEF2, EEIG2, EFS, EGR1, EGR3, EHBP1, EID1, EIF1, EIF1AX, EIF1B, EIF2AK2, EIF2S2, EIF2S3, EIF3A, EIF3D, EIF3E, EIF3F, EIF3G, EIF3H, EIF3I, EIF3J, EIF3K, EIF3L, EIF4A1, EIF4A2, EIF4A3, EIF4B, EIF4G1, EIF4G2, EIF4H, EIF5, EIF5A, EIF5B, ELF2, ELK4, ELOB, ELOC, EMC4, EMP1, EMP2, EMP3, ENDOD1, ENDOG, ENDOV, ENG, ENO1, ENY2, EPAS1, EPB41L2, EPC1, EPM2AIP1, EPS15, ERBB3, ERBIN, ERF, ERGIC1, ERGIC2, ERGIC3, ERH, ERLEC1, ERLIN2, ERO1B, ESD, ESYT2, ETS1, EXOC1, EZR, F3, FABP5, FADS1, FADS3, FAM107B, FAM133B, FAM177A1, FAM181B, FAM20C, FAM3C, FAM53C, FAM91A1, FAU, FAXDC2, FBLN2, FBXL3, FBXO32, FBXW5, FCGRT, FERMT2, FEZ1, FGF2, FGFBP2, FGFR1OP2, FHIP2A, FIBIN, FIGN, FILIP1L, FIS1, FKBP2, FKBP5, FKBP8, FLNA, FLOT1, FNBP4, FNDC3A, FNIP1, FNIP2, FNTA, FOS, FOSB, FOSL2, FOXD3, FOXO1, FOXO3, FOXP1, FRG1, FRMD4A, FRMD6, FSTL1, FSTL3, FTH1, FTL, FUNDC2, FUS, FXR1, FXYD1, FXYD3, FYCO1, FYN, GAB1, GABARAPL1, GABARAPL2, GABRA2, GADD45A, GADD45B, GALC, GALM, GALNT10, GALNT15, GAPDH, GAS2L3, GAS7, GATAD1, GATM, GBP2, GCC2, GDF10, GDI2, GEM, GET3, GFAP, GFRA3, GGNBP2, GHITM, GIGYF2, GIMAP8, GINM1, GLG1, GLIPR2, GLIS3, GLO1, GLRX5, GLS, GLUL, GMCL1, GNAI2, GNAQ, GNAS, GNB1, GNB2, GNG11, GNG5, GOLGA2, GOLGA3, GOLGA4, GOLGB1, GOLM2, GPATCH8, GPBP1, GPBP1L1, GPC1, GPM6B, GPNMB, GPR155, GPRASP1, GPX3, GPX4, GRAMD2B, GRAMD4, GRIK2, GRN, GSDMD, GSN, GSTK1, GSTM3, GSTO1, GSTP1, GTF2B, GTF2H5, GTF2I, GUK1, GULP1, H1-0, H1-10, H2AJ, H2AX, H2AZ1, H2AZ2, H3-3A, H3-3B, H4C16, H4C3, HADHA, HADHB, HAND2, HBEGF, HBP1, HDIP1, HECTD1, HERC4, HERPUD1, HES1, HEXIM1, HINT1, HIP1, HIPK1, HIPK2, HIPK3, HLA-A, HLA-B, HLA-C, HLA-E, HMGB1, HMGB2, HMGN1, HMGN2, HMGN3, HNRNPA0, HNRNPA1, HNRNPA2B1, HNRNPA3, HNRNPAB, HNRNPC, HNRNPD, HNRNPDL, HNRNPF, HNRNPH1, HNRNPH3, HNRNPK, HNRNPL, HNRNPM, HNRNPR, HNRNPU, HOOK3, HP1BP3, HPCAL1, HSBP1, HSD17B12, HSP90AA1, HSP90AB1, HSP90B1, HSPA12A, HSPA1A, HSPA1B, HSPA2, HSPA5, HSPA6, HSPA8, HSPA9, HSPB1, HSPD1, HSPE1, HSPG2, HSPH1, HTATIP2, HTRA1, HYCC1, ID1, ID2, ID3, ID4, IDI1, IDS, IER2, IER3, IER5, IER5L, IFI16, IFI27, IFI27L2, IFI35, IFI6, IFITM2, IFITM3, IFNAR1, IFRD1, IGF1R, IGFBP4, IGFBP5, IGFBP7, IK, IL11RA, IL1RAP, IL6, IL6ST, ING1, INPP5F, INPP5K, INSR, INTS10, INTS6, IQGAP1, IRF1, IRF2BP2, IRS2, ISCU, ISG15, IST1, ITGA1, ITGA6, ITGAV, ITGB1, ITGB1BP1, ITGB4, ITGB8, ITM2B, ITM2C, ITPR1, ITPRID2, IVNS1ABP, JADE1, JAG1, JAK1, JMJD1C, JOSD2, JTB, JUN, JUNB, JUND, KANK2, KANSL1, KANSL1L, KATNBL1, KBTBD2, KCMF1, KCNMB4, KCTD12, KCTD20, KCTD3, KCTD9, KDELR1, KDELR2, KDM2A, KDM3A, KDM6B, KDSR, KHDRBS1, KHDRBS3, KIAA1217, KIDINS220, KIF13B, KIF1B, KIF21A, KIF2A, KIF5B, KLC1, KLF13, KLF16, KLF2, KLF3, KLF4, KLF5, KLF6, KLF7, KLF9, KLHDC2, KLHL24, KLHL28, KMT2A, KMT2C, KMT2E, KPNB1, KRR1, KRT10, KRTCAP2, KTN1, L1CAM, LAMA4, LAMB1, LAMC1, LAMP1, LAMP2, LAMTOR4, LAMTOR5, LAPTM4A, LARP7, LARS1, LASP1, LDHA, LDHB, LEPROT, LGALS1, LGALS3, LGALS3BP, LGI4, LIMA1, LIMS2, LITAF, LMAN1, LMAN2, LMBRD1, LMF2, LMNA, LMO4, LPAR1, LPGAT1, LPL, LPP, LRP1, LRP10, LRPAP1, LRRC58, LRRC8A, LRRC8C, LSM14A, LSM3, LTBP3, LTBP4, LUC7L3, LY6E, LYRM7, LYSMD3, LYST, MAB21L1, MAFF, MAGED2, MAL, MAN2B2, MAP1B, MAP1LC3B, MAP2, MAP2K2, MAP3K3, MAP4, MAP4K5, MAPK1, MAPK6, MAPKAPK5, MAPRE1, MAPRE2, MARCHF6, MARCKS, MARCKSL1, MARVELD1, MAT2A, MATN2, MATN4, MAZ, MBD2, MBNL1, MBNL2, MBOAT2, MBP, MBTPS1, MCAM, MCL1, MCM3AP, MDH1, MDK, MDM4, MED13, MED13L, MEF2C, MEGF9, METAP2, METRN, METRNL, METTL14, METTL23, METTL26, MFAP4, MFGE8, MGP, MGST3, MIA, MICALL2, MID1IP1, MIDN, MIF, MIMS2, MINDY2, MKLN1, MKNK2, MLF1, MLF2, MLXIP, MORC3, MORF4L1, MORF4L2, MPC1, MPG, MPHOSPH8, MPZ, MRFAP1, MRPL1, MRPL20, MRPL33, MRPL41, MRPS22, MRPS5, MRPS6, MSN, MSRB2, MT-ATP6, MT-ATP8, MT-CO1, MT-CO2, MT-CO3, MT-CYB, MT-ND1, MT-ND2, MT-ND3, MT-ND4, MT-ND4L, MT-ND5, MT-ND6, MT1A, MT1E, MT1M, MT1X, MT2A, MT3, MTCH1, MTDH, MTF2, MTPN, MTR, MTREX, MTRFR, MVB12B, MXI1, MXRA8, MYADM, MYCBP2, MYL12A, MYL12B, MYL6, MYL9, MYLIP, MYO1E, MYO5A, MYO9A, MYOT, MZT2B, N4BP2L2, NABP1, NACA, NAMPT, NAP1L1, NAP1L2, NARS1, NASP, NBEA, NBEAL1, NBN, NCAM1, NCAM2, NCBP3, NCOA7, NCOR1, NDFIP1, NDRG1, NDRG2, NDUFA1, NDUFA10, NDUFA11, NDUFA12, NDUFA13, NDUFA5, NDUFAB1, NDUFAF3, NDUFB1, NDUFB10, NDUFB2, NDUFB4, NDUFB6, NDUFB7, NDUFB8, NDUFB9, NDUFC1, NDUFC2, NDUFS4, NDUFS5, NDUFS6, NDUFV3, NEDD8, NEDD9, NEGR1, NEMF, NENF, NES, NEU1, NFAT5, NFE2L1, NFE2L2, NFIA, NFIB, NFIC, NFIL3, NFIX, NFKBIA, NFKBIZ, NFYB, NGFR, NHLRC2, NHP2, NIBAN1, NIBAN2, NID1, NIPBL, NIPSNAP2, NKTR, NLGN4X, NME3, NMT1, NNMT, NOL7, NONO, NOP10, NOP53, NOP56, NPC2, NPM1, NR2F1, NR2F2, NR3C1, NR4A1, NR4A2, NR4A3, NRDC, NRDE2, NRIP1, NRN1, NRP1, NRP2, NRXN1, NRXN3, NSA2, NSD3, NSRP1, NTM, NTNG1, NUCB1, NUCKS1, NUCLEOLIN, NUDC, NUDT12, NUDT3, NUDT4, NUFIP2, NUMB, NUP107, NUPR1, OAT, OAZ1, OAZ2, OCIAD1, ODC1, ODF2L, ODR4, OGA, OGDH, OGFRL1, OPTN, OSBP, OSBPL1A, OSBPL8, OSBPL9, OST4, OSTF1, OSTM1, OTUD7B, OXR1, P4HB, PA2G4, PABPC1, PABPN1, PAFAH1B1, PAG1, PAIP2, PAK2, PAPOLA, PARK7, PARP4, PCBP1, PCBP2, PCDH10, PCDH9, PCF11, PCGF5, PCM1, PCMT1, PCMTD2, PCNP, PCNX4, PCSK2, PDAP1, PDCD10, PDCD5, PDE4B, PDE4DIP, PDE5A, PDE9A, PDGFA, PDGFB, PDIA3, PDIA6, PDK4, PDLIM2, PDLIM4, PDS5B, PEA15, PEAK1, PEBP1, PFDN5, PFKFB3, PFN1, PGK1, PGM2L1, PGRMC1, PHACTR4, PHB2, PHC2, PHF14, PHF20, PHF20L1, PHF3, PHIP, PHKB, PHLDA1, PHLDA3, PHLDB1, PIK3IP1, PIK3R1, PIM3, PIP4K2A, PITHD1, PJA2, PKIG, PKM, PKN1, PKN2, PLA2R1, PLAAT3, PLAC9, PLAT, PLCE1, PLCG2, PLEKHA4, PLEKHA5, PLEKHB1, PLEKHF2, PLK2, PLP1, PLPP1, PLS3, PLSCR1, PLSCR4, PLXDC2, PLXND1, PMEPA1, PMP2, PMP22, PNISR, PNN, PNPLA2, PNPLA8, PNRC1, PNRC2, POLDIP3, POLR1D, POLR2A, POLR2B, POLR2E, POLR2F, POLR2K, POLR2L, POMP, PON2, PPA1, PPDPF, PPIA, PPIB, PPIG, PPIL4, PPM1A, PPM1K, PPM1N, PPP1CB, PPP1R10, PPP1R12A, PPP1R14B, PPP1R15A, PPP1R15B, PPP1R1B, PPP1R2, PPP2CB, PPP2R2A, PPP3CA, PPP4R2, PPP4R3B, PRDX1, PRDX2, PRDX5, PRDX6, PRELID1, PRELP, PRIMA1, PRKAR1A, PRKCA, PRKD3, PRKDC, PRMT2, PRNP, PROS1, PRP4K, PRPF38B, PRPF6, PRPSAP1, PRRC2B, PRRC2C, PRRG4, PRRX1, PRSS23, PRX, PRXL2A, PSAP, PSIP1, PSMA1, PSMA3, PSMA7, PSMB1, PSMB2, PSMB3, PSMB4, PSMB6, PSMC5, PSMD8, PSME1, PSMG2, PTEN, PTGDS, PTGES3, PTGS2, PTK2, PTMA, PTMS, PTP4A2, PTPN12, PTPN13, PTPN14, PTPRA, PTPRZ1, PTTG1IP, PTX3, PUF60, PUM3, PURA, PXK, PYGL, PYURF, QKI, R3HDM2, RAB10, RAB14, RAB1A, RAB1B, RAB21, RAB2A, RAB34, RAB3GAP2, RAB4A, RAB5A, RAB5B, RAB5C, RAB6A, RAB7A, RABAC1, RAC1, RACK1, RAD1, RAD21, RAD23A, RALA, RALBP1, RALGPS2, RAN, RANBP2, RAP1A, RAP1B, RAPGEF5, RARRES2, RASAL2, RASD1, RASGEF1C, RASSF4, RB1CC1, RBBP6, RBFOX2, RBIS, RBM17, RBM23, RBM25, RBM3, RBM39, RBM5, RBM6, RBM8A, RBMS1, RBMS3, RBMX, RBPJ, RBPMS, RBX1, RC3H1, RCN1, RCN2, RCOR1, RDH10, RDX, REEP3, REEP5, REL, RESF1, RETREG1, RETREG2, REX1BD, REXO2, RFC1, RFNG, RFTN2, RGCC, RGMB, RGS16, RGS2, RHEB, RHOA, RHOB, RHOBTB3, RHOC, RHOQ, RIF1, RIOK3, RLIG1, RNASE1, RND3, RNF11, RNF115, RNF13, RNF130, RNF145, RNF146, RNF213, RNH1, RNMT, RO60, ROCK1, ROCK2, ROMO1, RPGR, RPL10, RPL10A, RPL11, RPL12, RPL13, RPL13A, RPL14, RPL15, RPL17, RPL18, RPL18A, RPL19, RPL21, RPL22, RPL22L1, RPL23, RPL23A, RPL24, RPL26, RPL27, RPL27A, RPL28, RPL29, RPL3, RPL30, RPL31, RPL32, RPL34, RPL35, RPL35A, RPL36, RPL36A, RPL36AL, RPL37, RPL37A, RPL38, RPL39, RPL4, RPL41, RPL5, RPL6, RPL7, RPL7A, RPL7L1, RPL8, RPL9, RPLP0, RPLP1, RPLP2, RPN2, RPS10, RPS11, RPS12, RPS13, RPS14, RPS15, RPS15A, RPS16, RPS17, RPS18, RPS19, RPS19BP1, RPS2, RPS20, RPS21, RPS23, RPS24, RPS25, RPS26, RPS27, RPS27A, RPS27L, RPS28, RPS29, RPS3, RPS3A, RPS4X, RPS4Y1, RPS5, RPS6, RPS7, RPS8, RPS9, RPSA, RRAS, RRBP1, RSBN1L, RSF1, RSL24D1, RSRC2, RSRP1, RTF1, RTF2, RTL8C, RTN3, RTN4, RTRAF, RUNX1, RUNX2, RWDD1, RXRG, RYBP, S100A1, S100A10, S100A11, S100A13, S100A16, S100A4, S100A6, S100B, SAFB2, SAMD1, SAMD4B, SAMHD1, SAP18, SAP30, SAP30BP, SARAF, SASH1, SAT1, SAT2, SAV1, SBDS, SCAF11, SCARA3, SCARB2, SCCPDH, SCD, SCD5, SCFD1, SCN7A, SCN9A, SCNM1, SCOC, SCP2, SDC2, SDCBP, SDHC, SEC11A, SEC31A, SEC61B, SEC61G, SEC62, SECISBP2, SECISBP2L, SEL1L, SELENOF, SELENOH, SELENOK, SELENOM, SELENOP, SELENOT, SELENOW, SEM1, SEMA3B, SEMA3C, SEMA4A, SEMA4B, SENP6, SEPTIN10, SEPTIN7, SEPTIN8, SERBP1, SERF2, SERINC1, SERINC3, SERP1, SERPINA5, SERPINB1, SERPINB6, SERPINE2, SERPING1, SERPINH1, SERTAD1, SERTAD2, SESN3, SET, SETD5, SF1, SF3B1, SF3B2, SF3B6, SFPQ, SFRP1, SFRP5, SGCB, SGCE, SH3BGRL, SH3BGRL3, SH3BP2, SH3BP5, SH3D19, SH3GLB1, SH3GLB2, SH3PXD2A, SHC4, SHMT1, SIPA1L1, SIPA1L2, SIRT2, SIVA1, SKIL, SKP1, SLC12A2, SLC16A4, SLC20A1, SLC22A17, SLC25A3, SLC25A4, SLC25A46, SLC25A5, SLC25A6, SLC2A3, SLC35A3, SLC35F1, SLC38A2, SLC39A1, SLC3A2, SLC44A1, SLC44A2, SLC4A2, SLC5A3, SLC75A1, SLC9D1, SLTM, SLU7, SMAD2, SMAD4, SMAD5, SMARCA5, SMC3, SMC5, SMG1, SMIM29, SMIM5, SMIM7, SNAI1, SNCA, SNRNP70, SNRPB, SNRPB2, SNRPD2, SNRPG, SNRPN, SNTB2, SNU13, SNW1, SNX13, SNX3, SNX6, SOCS3, SOD1, SOD2, SOD3, SON, SORBS1, SORBS2, SORCS1, SORT1, SOS1, SOS2, SOWAHC, SOX10, SOX2, SOX4, SOX6, SP100, SPAG9, SPARC, SPARCL1, SPART, SPATA13, SPATA6, SPATS2L, SPCS1, SPCS2, SPEN, SPHK1, SPP1, SPPL2A, SPPL2B, SPRY2, SPTAN1, SPTBN1, SPTSSA, SQSTM1, SRCIN1, SREK1, SRGN, SRI, SRM, SRP14, SRP72, SRP9, SRPX, SRRM1, SRRM2, SRSF10, SRSF11, SRSF2, SRSF3, SRSF5, SRSF6, SRSF7, SRSF9, SSB, SSBP1, SSBP3, SSPN, SSR1, SSR2, SSR4, ST13, ST3GAL6, STAG1, STAG2, STARD13, STARD3, STARD3NL, STAT3, STAU1, STING1, STK17A, STMN1, STOM, STRN3, STX12, STX17, STX7, STX8, SUB1, SUGT1, SUMO2, SUN2, SUPT5H, SUZ12, SVIP, SYF2, SYNCRIP, SYNE2, SYNGR1, SYNGR2, SYPL1, SYT11, TAB2, TACC1, TAF1D, TAF3, TAF7, TAGLN2, TALDO1, TAMALIN, TAOK1, TAPBP, TARDBP, TARS3, TAX1BP1, TAX1BP3, TBC1D15, TBCA, TBCB, TBX3, TCEA1, TCEAL1, TCEAL3, TCEAL4, TCEAL7, TCEAL8, TCEAL9, TCF25, TCF4, TCIM, TCP1, TEAD1, TECR, TENT5A, TERF1, TERF2IP, TFAM, TFAP2A, TFG, TFPI, TGFBR2, TGOLN2, THBS1, THRA, THRAP3, TIA1, TIMM13, TIMM8B, TIMP1, TIMP2, TIMP3, TIMP4, TIPARP, TJP1, TKT, TLE1, TLE4, TLE5, TLK1, TLN1, TM7SF3, TM9SF3, TMA7, TMBIM1, TMBIM4, TMBIM6, TMCO1, TMED10, TMED2, TMED4, TMEM109, TMEM123, TMEM135, TMEM147, TMEM14C, TMEM168, TMEM176A, TMEM176B, TMEM209, TMEM245, TMEM256, TMEM258, TMEM43, TMEM50A, TMEM50B, TMEM59, TMEM71, TMEM87A, TMEM9B, TMOD2, TMSB10, TMSB4X, TMT1A, TMX4, TNFAIP6, TNFRSF1A, TNFSF10, TNPO3, TNRC6A, TNRC6B, TNS1, TNS2, TNS3, TOB1, TOB2, TOM1L2, TOMM20, TOMM7, TOP1, TOP2B, TOR1A, TPI1, TPM1, TPM3, TPM4, TPR, TPT1, TRA2A, TRA2B, TRAM1, TRIM13, TRIM38, TRIM58, TRIM8, TRIP11, TRIR, TRMT112, TRNP1, TSC1, TSC22D1, TSC22D2, TSC22D3, TSC22D4, TSLIG1, TSNAX, TSPAN11, TSPAN14, TSPAN15, TSPO, TSPYL2, TTC1, TTC17, TTC3, TTLL7, TUBA1A, TUBA1B, TUBB, TUBB2A, TUBB2B, TUBB4B, TUFM, TULP3, TUT4, TUT7, TXN, TXNDC12, TXNDC15, TXNIP, U2AF2, U2SURP, UACA, UBA52, UBAC2, UBALD2, UBB, UBC, UBE2B, UBE2D2, UBE2D3, UBE2E1, UBE2E3, UBE2H, UBE2I, UBE2M, UBE2R2, UBE2S, UBL3, UBL5, UBN1, UBXN1, UBXN2A, UBXN4, UFL1, UGCG, UHRF2, UPF2, UPF3A, UPP1, UQCR10, UQCR11, UQCRB, UQCRH, UQCRQ, URI1, USP11, USP16, USP22, USP31, USP34, USP40, USP44, USP47, USP53, USP8, UTRN, VAMP2, VAMP3, VAMP5, VAPA, VASP, VCL, VCP, VDAC2, VEZF1, VGLL3, VGLL4, VIM, VKORC1, VMP1, VPS13C, VPS28, VPS29, VPS4A, VPS4B, VWA1, WAC, WAPL, WARS1, WASF2, WASHC4, WBP2, WBP4, WDFY3, WDR1, WDR45B, WDR82, WDR83OS, WIPF1, WLS, WNT6, WSB1, WTAP, WWC2, XBP1, XKR4, XRCC5, XRCC6, XRN2, YAP1, YBX1, YBX3, YIPF4, YLPM1, YME1L1, YTHDC1, YWHAB, YWHAE, YWHAG, YWHAH, YWHAQ, YWHAZ, YY1, ZBTB16, ZBTB20, ZBTB38, ZBTB7A, ZC3H13, ZC3H15, ZC3H6, ZC3H7A, ZC3HAV1, ZCCHC17, ZCCHC24, ZEB2, ZFAND5, ZFC3H1, ZFHX3, ZFHX4, ZFP36, ZFP36L1, ZFP36L2, ZFR, ZFYVE21, ZMIZ1, ZMYND11, ZMYND8, ZNF106, ZNF148, ZNF207, ZNF22, ZNF24, ZNF331, ZNF362, ZNF395, ZNF428, ZNF503, ZNF518A, ZNF532, ZNF638, ZNF644, ZNF652, ZNF704, ZNF706, ZNF708, ZNF721, ZNF91, ZNHIT1, ZRANB2, ZYG11B
